Source: Rummagene, which extracts columns of genes from supplementary tables. Genes are given as human symbols even where the study used another organism, and not in the table's order.

Genes (94): APC APC2 APCDD1 AXIN1 BAMBI BTRC CACYBP CAMK2B CAMK2G CBY1 CCND1 CCND2 CCND3 CER1 CHD8 CSNK1A1 CSNK2A2 CSNK2B CTBP1 CTBP2 CTNNB1 CTNND2 CUL1 DAAM1 DAAM2 DKK1 DKK4 DVL3 EP300 FRAT1 FRAT2 FZD1 FZD2 FZD5 FZD7 FZD8 FZD9 GPC4 INVS JUN LGR5 LRP5 LRP6 MAPK10 MAPK9 MMP7 MYC NFATC1 NFATC3 NFATC4 NKD1 NKD2 NOTUM PLCB1 PLCB2 PLCB4 PORCN PPP3CA PPP3CB PRICKLE3 PRKACA PRKACB PRKCG PSEN1 RAC1 RAC2 RAC3 RBX1 RHOA ROCK2 ROR1 RSPO2 RUVBL1 RYK SFRP1 SKP1 SMAD3 SMAD4 TBL1X TCF7L1 TCF7L2 TLE1 TLE2 TLE3 TLE4 VANGL2 WNT11 WNT16 WNT2 WNT5A WNT5B WNT6 WNT7B WNT9B
Column: 12964_2024_1981_MOESM1_ESM.pdf-166-A673_siCT_rep2_1

Genes (95): ACVR1 ACVR1B ACVR1C ACVR2A ACVR2B AMH AMHR2 BAMBI BMP2 BMP4 BMP6 BMP7 BMP8A BMP8B BMPR1B BMPR2 CHRD CREBBP CUL1 E2F4 E2F5 EMP3 EP300 FBN1 FMOD GDF5 GDF6 GDF7 GREM1 HAMP HDAC1 HDAC2 HFE HJV ID1 ID2 ID3 ID4 IGSF1 INHBA INHBB INHBC INHBE LEFTY1 LEFTY2 LRRC32 LTBP1 MAPK1 MAPK3 MYC NBL1 NCOR1 NEO1 NOG NRROS PPP2CA PPP2CB PPP2R1A PPP2R1B RBL1 RBX1 RGMA RGMB RHOA ROCK1 RPS6KB1 RPS6KB2 SIN3A SKI SKIL SKP1 SMAD1 SMAD2 SMAD3 SMAD4 SMAD5 SMAD6 SMAD7 SMAD9 SMURF1 SMURF2 SP1 TF TFDP1 TFR2 TFRC TGFB1 TGFB2 TGFBR1 TGFBR2 TGIF1 TGIF2 THSD4 TNF ZFYVE9
Column: 12964_2024_1981_MOESM1_ESM.pdf-167-BMPR1A

Paper: PMC11657695
